Paper: PMC12509357
Gene lists read by software from the paper's tables and supplementary files (Rummagene). Names were converted to human gene symbols, whatever the organism studied; row order is not kept.

Column: 12974_2025_3547_MOESM1_ESM.pdf-2-Target
Genes (10): CX3CR1, IFNA1, CD8A, CD44, GFAP, CD4, SELL, TNF, IL17A, PTPRC
